Paper: PMC12790382
Source: Rummagene, which extracts columns of genes from supplementary tables. Genes are given as human symbols even where the study used another organism, and not in the table's order.

Column: ANIE-65-e18500-s001.docx-0-Unnamed_0; ANIE-65-e18500-s001.docx-1-Unnamed_0
Genes (5): C5, F7, F8, HMX1, RLN2
